Paper: PMC13663097
Source: Rummagene, which extracts columns of genes from supplementary tables. Genes are given as human symbols even where the study used another organism, and not in the table's order.

Column: 13072_2026_688_MOESM16_ESM.csv--gene_id; 13072_2026_688_MOESM16_ESM.csv--gene_symbol
Genes (50): IFIH1, CSF1, PTPRE, PLAUR, IFNGR2, CEBPB, TNFSF9, GCH1, FOSB, SERPINE1, IRF7, BTG2, TAP1, PTGER4, ICAM1, BTG1, SERPINB2, JUN, NFKBIA, IL7R, RELA, CD69, TNF, IL12B, MAP3K8, CCL20, KLF6, NFAT5, GPR183, DUSP5, EFNA1, IL6ST, DUSP1, IL15RA, CCL5, IER3, RIPK2, EHD1, EDN1, IRF9, LDLR, CFLAR, NFKB1, MYC, IRF1, CDKN1A, TNFAIP3, SOCS3, CD44, ATP2B1
